Paper: PMC12543286
Source: Rummagene, which extracts columns of genes from supplementary tables. Genes are given as human symbols even where the study used another organism, and not in the table's order.

Column: ppat.1013596.s008.xlsx-cda2H_vs_SN152H_symbolaccession-SYMBOL
Genes (7): ACSL1 DLST LGALS1 MED8 NR1I3 NR4A2 TPSAB1

Column: ppat.1013596.s008.xlsx-TA_vs_mock_symbol2accession_csv-SYMBOL
Genes (12): ACO1 ACSL1 ADH1A CYC1 DLST EMG1 MDH1 NR1I3 PCK1 PYCR1 SOD1 UQCRB
